Paper: PMC12819095
Gene lists read by software from the paper's tables and supplementary files (Rummagene). Names were converted to human gene symbols, whatever the organism studied; row order is not kept.

Column: BJH-208-308-s001.docx-2-Pt_ID_55_year_old_male_with_PTCL_NOS
Genes (19): KMT2D CTNNB1 SRSF2 RHOA SOCS1 ARID1A CCND3 TBL1XR1 ANKRD11 DNMT3A TP53 CREBBP TET2 MSC BCOR STAT6 PIK3R1 PHF6 MAX
